Paper: PMC8483904
Source: Rummagene, which extracts columns of genes from supplementary tables. Genes are given as human symbols even where the study used another organism, and not in the table's order.

Column: JIR2021-9938397.nxml--Description
Caption: was significantly related to the expression of most marker genes in immune osmotic cells (**Table 2**)  Correlation analysis between SLC2A5 and related genes and markers of immune cells in TIMERCorCD8+ T cellCD8BT cellCD3ECD2B cellCD79AMonocyteCSF1RTAMCD68IL10M1 macrophageIRF5PTGS2M2 macrophageVSIG4MS4A4ANeutrophilsITGAMCCR7Natural killer cellKIR2DL3KIR2DL4KIR3DL1KIR3DL2KIR3DL3KIR2DS4Dendritic cellHLA-DQB1HLA-DRAHLA-DPA1CD1CNRP1ITGAXTh1STAT4STAT1IFNGTNFTh2STAT6STAT5AIL13TfhIL21Th17IL17ATregCCR8STAT5BTGFB1T cell exhaustionCTLA4LAG3HAVCR2GZMB
Genes (42): CCR7, CCR8, CD1C, CD2, CD3E, CD68, CD79A, CD8B, CSF1R, CTLA4, GZMB, HAVCR2, HLA-DPA1, HLA-DQB1, HLA-DRA, IFNG, IL10, IL13, IL17A, IL21, IRF5, ITGAM, ITGAX, KIR2DL3, KIR2DL4, KIR2DS4, KIR3DL1, KIR3DL2, KIR3DL3, LAG3, MS4A4A, NRP1, PTGS2, STAT1, STAT4, STAT5A, STAT5B, STAT6, STIM1, TGFB1, TNF, VSIG4
